Paper: PMC6865771
Gene lists read by software from the paper's tables and supplementary files (Rummagene). Names were converted to human gene symbols, whatever the organism studied; row order is not kept.

Column: ol-18-06-5821.nxml--Gene
Caption: was used as an endogenous control gene, and all primers used are listed in **Table II**  Primer sequences for quantitative PCRACACBACADMACDCACSS2PCK1PLIN1β-actin
Genes (6): ACACB, ACADM, ACSS2, ADIPOQ, PCK1, PLIN1
